Paper: PMC2736378
Source: Rummagene, which extracts columns of genes from supplementary tables. Genes are given as human symbols even where the study used another organism, and not in the table's order.

Column: pone.0007002.s003.xls-Combined_NoFNoscFv0_GABestData-Unnamed_1
Caption: = 0.77, Cross-Val R2 = 0.65. Fitting statistics for this model are shown in **Table S3**  PLS model statistics for combined gene sets Statistics for the PLS model depicted in Figures 2C, 5, & 6 of the manuscript. Codons listed are those selected by genetic algorithm to provide minimal error in cross-validation for prediction of the dataset (see Materials and Methods). The particular model includes 5 latent variables, which were determined to yield minimal error in cross-validation. Mathematical descriptions of model statistics have been published by Eriksson, et al [15]. Statistics shown apply to the datatset preprocessed as described in Materials and Methods.(0.03 MB XLS)  Click here for additional data file
Genes (9): AGT, DOCK11, GCA, GCG, GLS, GLYAT, MPG, QPCT, TSHZ1
